Paper: PMC11481387
Gene lists read by software from the paper's tables and supplementary files (Rummagene). Names were converted to human gene symbols, whatever the organism studied; row order is not kept.

Column: cvae125.nxml-Table_1-Unnamed_0
Genes (11): CD74, CEBPB, CSF2, IL1B, IL6, MDM2, MIF, MKI67, SIRT4, STAT3, TP53
